Paper: PMC13712603
Gene lists read by software from the paper's tables and supplementary files (Rummagene). Names were converted to human gene symbols, whatever the organism studied; row order is not kept.

Column: pone.0361130.s001.xlsx-Fig2_qPCR-Marker
Genes (13): BAX, TNF, CASP7, CASP8, BIRC5, CDKN1A, CASP9, BID, CASP10, BCL2, CDKN1B, XIAP, CASP3
